Paper: PMC6762199
Source: Rummagene, which extracts columns of genes from supplementary tables. Genes are given as human symbols even where the study used another organism, and not in the table's order.

Column: ppat.1008021.s009.xlsx-Sheet1-Unnamed_1
Caption: preys. Thirty-two host proteins were identified as potential human proteins interacting with HCV proteins (**S1 Table**)  Full list of yeast two-hybrid screening.Candidate proteins associate with HCV Core, NS3, and NS5A which were identified by yeast two-hybrid screening. Y2H: yeast two-hybrid.(XLSX)  Click here for additional data file
Genes (31): AOX1, FGB, BAAT, APOH, FBN1, ISOC2, ACTB, ALDOB, A1BG, TTC1, ASGR2, RACK1, ACAA1, TRANK1, TF, C8B, YWHAE, NSUN5, ANPEP, ACBD3, UQCRFS1, NPHP3, CTSB, HLA-DPA1, LPL, MICOS10, PYROXD2, HYI, RBP4, SDHB, CYP2C8
